Gene lists read by software from the paper's tables and supplementary files (Rummagene). Names were converted to human gene symbols, whatever the organism studied; row order is not kept.

Genes (5): BRAF CDK4 KIT NRAS ROS1
Column: fonc-15-1662686.nxml-Table_1-IHC

Paper: PMC12510920
